Paper: PMC8042244
Gene lists read by software from the paper's tables and supplementary files (Rummagene). Names were converted to human gene symbols, whatever the organism studied; row order is not kept.

Column: main.nxml--Gene
Caption: were up- and 42 were down-regulated in CAS compared to normal stroma (Fig. 2B, **Table 2**)  Top 25 up- and down-regulated proteins in CAS compared to normal stromaCOL8A2FBN2COL12A1ZG16BTHBS1FN1LOXL3COL11A2CCDC80PAPSS2TPM1USO1PDLIM4BGNVAMP8COL6A5BCHECPXM1FMODTHBS2ISG15PDLIM7CHI3L1PDLIM5IGFBP5HAPLN1-MYL1SERPINE2LGALS7CALML5MFAP4DPTOGNMYLPFTNNT1DCNV4GUBA2F13A1COL1A1COL2A1COL3A1SBSNFABP4KRT71OLFML1CA2APOC3
Genes (47): COL1A1, COL12A1, BGN, ZG16B, FMOD, CALML5, CA2, MYL11, PDLIM4, APOC3, CCDC80, BCHE, VAMP8, LOXL3, FABP4, F13A1, CHI3L1, SERPINE2, MFAP4, PAPSS2, ISG15, PDLIM7, THBS2, UBA2, COL11A2, COL6A5, USO1, OLFML1, IGFBP5, FBN2, HAPLN1, COL2A1, TPM1, FN1, LGALS7, SBSN, KRT71, CPXM1, COL3A1, DPT, THBS1, DCN, PDLIM5, MYL1, COL8A2, OGN, TNNT1

Column: mmc2.xlsx-plus_Gene_names-Uniprot_GENE_NAME_converted
Genes (1394): CD82, PRPF19, MMP14, CD93, NPC1, KANK2, WASHC2C, SLC25A12, SRSF1, ANXA6, ZNF326, DDX17, PYGB, AKR7L, RANGAP1, LSM8, FGG, PSAT1, GARS1, MAP1B, GGH, PSMA3, CRYAB, SULT1A1, HSPA12B, PCK2, LSP1, NONO, PDLIM3, FBLN2, HK1, SNRPA, COL8A1, TPI1, RPL13A, EIF2S3, MYBBP1A, MAP4, PTGR1, RSU1, ITGA6, NSFL1C, SLC25A3, CPA3, EMILIN1, ENG, SEPTIN11, FARP1, ACTB, ADK, VAT1, ACO2, COL11A2, COL4A1, RAD23B, BLMH, FLOT1, CFI, LAP3, MAOA, FBN2, LASP1, MACF1, ZPR1, TPT1, TWF1, RPL35A, ZG16B, ASPN, FABP4, PPP1R7, CNOT12, RPS12, HNRNPD, THBS3, MICAL1, DLD, CLTC, VAMP8, SSB, THOP1, IGFBP5, RIDA, ARHGAP1, DMBT1, PCYOX1, CYGB, AP1B1, HBB, ITGA1, TUBA4A, ERLIN1, PARVA, SFN, TPPP3, SNX17, PAPSS2, AQP1, STMN1, P4HB, MANF, PLTP, LAMA4, NDUFC2, STT3A, MMRN2, CTNNA1, AP2A1, EPRS1, RPL7A, KRT33A, NUCB2, SDC4, ILK, ATP5PB, PFDN6, GSTP1, SSR1, CPT1A, PDGFRB, DCTD, LYZ, ACTN4, FBLIM1, ANPEP, KPNB1, MGAM, HSPA9, CDH1, PLIN1, TMEM119, ACSS1, SEC13, MAP2K3, FBP1, LIMS1, AMBP, EGFR, MPST, TMX1, ARF6, SHMT2, TNC, ALCAM, SWAP70, RCN2, QARS1, PPP2CB, MYH11, UBR4, ASAH1, OXSR1, C1QC, EIF1AX, CALML5, CTSD, EIF3E, EHD1, YWHAE, GGCT, HDLBP, OGDH, THY1, SH3GLB2, DAB2, RAB11B, ECHDC1, BTD, ALDH1A3, EIF1, COLGALT1, H2AZ2, BLVRB, SPON1, SNRPG, LAMB3, LAMA1, AGT, GPRC5D, MYO1F, EMD, GLRX3, PSMD3, CDC42, APOA4, SEC23A, ACO1, NHERF2, SNRPA1, HSPD1, ITSN1, LTA4H, LETM1, LRRC47, SPTBN1, PSME2, HAPLN1, VCAN, SH3BGRL, SERBP1, DYNC1I2, PAICS, GMFB, GC, AEBP1, SNX6, STRN, MYLK, AHNAK, PDIA6, MVP, PDAP1, UTRN, MATN2, SCFD1, TNS1, HNRNPM, SFXN1, DBNL, DHRS13, CCT8, LAMC2, PRPF8, ALDH1L2, ICAM1, SERPINC1, SH3D19, EIF2S1, YWHAQ, DAG1, UBE2L6, FASN, JCHAIN, VCAM1, DARS1, MYL9, UQCRC2, PDLIM4, RNF114, GLOD4, LUZP1, NDRG1, NNT, MAN2B1, UBA2, SPP2, FTH1, RAB14, ATL3, CHI3L1, MECR, TF, ATP6V1A, ME1, RAB1A, SNX18, GNPDA1, CAMP, ACADVL, SYNM, FAP, ERC1, SCUBE1, CCT2, STRAP, CNOT1, SPTA1, XPNPEP1, TXNRD1, SAA1, MLEC, SPTAN1, RBM14, RPS17, OAT, SORCS2, CAV1, PSMA6, KRT32, APRT, PPP2R1A, EDIL3, UBE2D2, CAP2, SORD, PPT1, ESD, RAB31, HYI, SEPTIN8, ARFIP1, HMOX1, EFEMP1, CANX, RPSA, CYBRD1, SERPIND1, RPS26, CCT3, SERPINB6, LMAN2, AHCY, TRA2B, MAVS, NOP58, NCKAP1, PALM2AKAP2, ACTR3, MCAM, NAA10, GLS, PMM2, C1R, YIF1B, PREP, PA2G4, IGFALS, HNRNPUL1, HSPA5, MPRIP, CD109, FKBP9, TWF2, COL7A1, PDXDC1, HSP90B1, GNAI2, NUDT3, ANXA4, API5, CTTN, CTHRC1, LMAN1, SNRPD2, RPN1, CSNK2A1, C3, BAG3, NHERF1, CRK, DYRK1B, CALR, APOH, FETUB, ARG1, NEK9, DNM1L, VWF, SGCD, GARIN1B, RPS4X, ABHD14B, RNPEP, MNDA, PRDX5, LGALS1, TSN, CAPN1, B2M, EZR, DDX3X, GAPDH, SUN2, HSD17B4, FBLN7, COX4I1, CPXM2, SEPTIN10, DYNLRB1, RBM3, PRICKLE2, JPT1, HNRNPA3, TRADD, MYL3, ANK1, NCLN, DYNC1H1, PSMC2, DPYSL2, ILF3, SNTB2, NAGLU, UGP2, RPS20, PSMC5, EHD2, COL4A2, LMNA, ATP2A2, GMPPA, SIGLEC1, ATP1A1, PABPC1, NQO1, HDGF, HCLS1, ARPC4, RAB21, ITGB2, ATIC, EIF4A2, STAT1, UGDH, ACAD8, CAPN2, ATP6V1B2, PRDX3, TTN, CAVIN1, UBE2L3, S100A16, PIP, HADH, TNNT1, PAFAH1B1, TAGLN3, SBSN, MDH1, COPB2, HNRNPA0, CORO1B, PSMD2, LOXL4, RPL11, EIF4G1, DDAH2, PTMA, CRP, ELAVL1, KHSRP, ADD1, ECM1, PLEKHO2, RAC1, ETFDH, CAMK2D, CNN1, TXNDC5, PEPD, HAPLN3, RALA, COL11A1, SSC5D, PRDX4, TPM4, PSMD1, SERPINH1, CD47, HIP1, CYRIB, ARCN1, ITGAV, SH3BP1, CAPZA2, CLEC3B, ACTR2, SF3A3, VPS4B, RALY, SRSF7, SERPINE1, KRT14, MYH7, HNRNPH3, TAGLN2, GNAS, IL16, RBM12, WARS1, ATP5PO, NSF, VCP, NUMA1, ARPC2, AK3, PLD3, SRRT, LDHB, CLIC4, VPS29, COPS4, GMPPB, CORO1C, MTPN, CRIP2, S100A12, PYCARD, PHPT1, HDAC2, PICALM, RPLP0, EML4, PPP2R5C, COPB1, ACP5, CDH13, BGN, ANXA5, RAB2A, TCP1, HSPG2, GLG1, TTLL12, RPL12, PARK7, GNG5, TUBB4B, ZYX, RPL8, PLOD2, LARS1, MAMDC2, ACTN1, LAMP1, PTK2, ACSL4, SNX1, ALDOC, SRP72, ITIH1, GET3, STAT6, KLKB1, CASK, TPD52, GANAB, IDH2, NIBAN2, NUDT5, TCF25, ACAN, DCTN1, THBS1, MYL2, MMP9, MMP12, LDHA, MTDH, ATP5F1C, APOA1, RPL10L, FAM120A, SF3B2, PON3, TIMP1, FKBP4, RPL28, RAB5B, FN3KRP, ADPGK, PIGR, MSN, CRTAP, FKBP10, CNPY4, PKN1, ELN, POGLUT3, COL14A1, PTRH2, ANXA1, RPLP2, LIMA1, RANBP1, PRDX1, SEC31A, PLEC, GOT2, PYGL, PPP3CA, RBM39, RELA, CTSZ, NIBAN1, PFN2, S100A9, PAK2, COL5A1, TNFRSF11B, PRCP, PFKL, PODXL, CYFIP1, ALB, RNH1, IMMT, PTGFRN, LMNB2, BCAT2, CAPNS1, ERGIC1, CAST, TMOD2, ELOB, NECAP2, DCN, CALB2, TUFM, APOB, CTNND1, SNX9, DSTN, AP2M1, GNG12, ISG15, ACAD11, EEF1G, COL1A1, PPL, F2, SEPTIN2, AFG3L2, APMAP, CS, NUCLEOLIN, RPS23, ESYT2, NUDC, SH3BGRL3, TPM1, CCDC50, GALK1, LAMC1, RPS8, SEPTIN5, LCP1, GPI, CCT5, FMNL3, PITPNB, CAT, SUCLA2, TRIM14, CKAP4, FLII, NAPA, DBN1, FHL1, GPX1, FBLN5, PTGIS, GNAQ, VNN1, TLN1, CLU, TGM2, PDLIM2, APOD, ENPP1, SARS1, MYL1, CPB2, ISOC1, PAPSS1, NRAS, PLOD3, RDX, PFDN2, CYB5R3, CCT6A, IGFBP2, SELENBP1, ACE, KERA, COTL1, MARS1, SKP1, PRELP, SMTN, DES, MYO1B, LUC7L2, RPL13, PGAM1, SEPTIN9, IDH1, F13A1, ARL3, CFAP58, SYNPO2, WDR1, CAP1, HSD17B10, OTUB1, CGREF1, VARS1, OSTF1, FERMT3, RPL9, CALD1, C1QBP, SRI, IMPA1, SRPX2, COPE, FLNB, TM9SF4, LOXL1, COL21A1, PSMD13, LXN, SFXN3, FBLN1, PGRMC1, KTN1, TUBB6, KCTD12, TKFC, CCDC80, SCARB2, CAVIN3, RARRES2, VIM, ITGA5, LGALS3, MRC1, ANP32A, AOC3, ANXA3, TINAGL1, SLC3A2, NMT1, ETHE1, GSTO1, COL6A1, SLMAP, BCHE, SF3B1, AKAP12, ARPC5, COQ10B, COPG1, VPS35, CREB1, SLC4A1, DPP7, TTR, SERPINB9, MFGE8, RPL24, APOC3, PTPN12, DPP3, CLTB, MYH3, VDAC2, AP2B1, RPL7, PALM, DPT, SEC22B, KRT71, LGALS7, ARHGDIA, CDC42BPB, MAT2A, MYL11, PGLS, ACLY, ACSS2, GLO1, APEX1, GALM, SQOR, ITIH5, SERPINA1, RPL14, RTN4, LOXL3, EPS8, ERP29, CHMP4B, MBNL1, ANXA8L1, SVIL, G6PD, MYL6B, CKAP5, PPP1R12A, GALNT2, CLEC11A, DPP4, KIF5B, SMCHD1, MECP2, TBCB, HNMT, SERPINF1, NDUFA9, S100A13, CFL1, COL15A1, GDI2, QSOX1, ALDH9A1, CTNNB1, CAND1, KRT83, ANXA7, TES, TPM3, SRSF3, MOB1B, EEF2, SERPINB1, PDXK, CALM1, PHLDB1, ANGPTL2, CASP14, DCPS, PSMB6, PITHD1, PDHA1, TNN, ABCA5, TBCD, CLTA, AIFM1, CNP, SYNCRIP, ETFA, S100A4, PDIA4, CKB, SEC24D, PDIA5, CAPZB, THBS2, PAFAH1B2, DSP, SAFB, YWHAZ, ARAP1, SRSF9, RAB8B, NANS, CD44, SEPTIN6, SNX3, ANXA11, EFTUD2, HMGB1, NDUFA10, DDX5, H2AC6, MMP19, MAPKAPK5, COL12A1, COL2A1, GSN, ATP5F1B, HARS1, RPL27, RPL6, ITGA11, CLEC4G, KDM3B, MFAP5, PAFAH1B3, USO1, SNRPD3, HNRNPAB, MX2, RAB8A, SNRNP70, COMMD3, SERPINB10, USP9X, RBP4, GNA13, MYH9, OPA1, OGN, BASP1, APBB1, PGM5, S100A11, CCAR1, SRP68, RAB7A, SAR1A, RANBP3, HPRT1, ATP6V1F, SERPINA4, KARS1, ADAR, SLC2A3, PEBP1, RPGR, ARPC1B, RAB5C, TFPT, NAP1L1, MOGS, LRPAP1, COMT, PLOD1, FSCN1, MX1, DDAH1, MTAP, COL3A1, RAN, KNG1, PPFIBP1, PSMA5, SRPRA, UPF1, NARS1, CAD, SORBS1, OLFM4, IVD, G3BP1, PRMT1, CD79A, MME, SFRP2, SERPINA5, LTBP1, CSTB, PKM, C8A, VAPB, BAX, CAPZA1, RPL26, KRT85, FLNA, ARF4, CNPY2, U2AF2, DENR, IGF2R, LUM, UFM1, EIF3L, PXDN, GNB1, PDCD6IP, PLG, PEA15, PSME3, HNRNPK, PTPN6, IDH3A, MXRA5, SMPDL3A, GCN1, AIP, NDUFS3, SERPINA3, RPL15, OLFML2A, HSD17B12, SLPI, RRBP1, KRT82, S100A10, ARF3, SFPQ, NDUFB10, VASP, LRP1, MATN4, CANT1, ATP2B4, DDX6, CSRP1, HADHA, COPA, AZGP1, SEPHS1, CDH11, LZIC, ADD3, CSE1L, PML, RARS1, SNAP23, FTL, PLXDC2, HSPB1, ATOX1, CNN3, SAMHD1, JPT2, DHDH, GPLD1, MARCKSL1, TKT, MAPK14, ITGB1, GLB1, SERPINF2, CSDE1, RPL35, DDOST, ABI3BP, ESYT1, NME2, AK2, ST13, CILP, PFKP, PCOLCE, VTN, JUP, NAGA, GPD2, ACOT9, ECE1, HP1BP3, ADA, PDLIM1, PSMC1, EIF4A3, AP2A2, CAPG, PFKM, SPARC, PSAP, EPS15, GPX3, RPL19, STOM, DDX1, MYOF, SCUBE3, PLCD1, EFHD2, EIF3C, VDAC1, FAM114A1, NUCB1, LOXL2, CSN1S1, STIP1, LTF, ATP6V0D1, FGA, ALOX15, CUL3, FNDC1, PCMT1, PPA1, MPP1, RRAS, PRKAA1, PUF60, TRIM25, EIF3B, RPL5, FERMT2, SEC61A1, LAMB2, ENO1, RPS25, P3H1, STT3B, TFRC, SUCLG2, NID2, AIF1, SIRT5, TMEM43, FKBP3, LAMTOR1, TIMM8A, DNAJC8, ACBD3, MYL12B, ADSS2, AFP, HNRNPL, GAA, FGL2, ALDH6A1, PNP, AMDHD1, CSPG4, FLNC, NES, CCT4, LRRC59, VWA1, DCTN2, DYNC1LI2, EIF3D, AK1, GDA, PLAA, TUBB2A, DHX9, COL6A3, APOA2, TNNC1, CSNK1G1, FBL, VAPA, CNN2, HSP90AB1, TM9SF3, CHP1, RTCB, SMARCC2, C1S, SAE1, CTSB, TMPO, CTSA, ASPH, ARHGAP45, APPL1, FBN1, HNRNPF, PTBP1, YWHAB, NUP214, ETFB, EFEMP2, SORBS2, FKBP11, ILF2, DLST, TAGLN, TAP1, OLFML3, COL1A2, COX5B, NASP, KRT10, RPS21, CD276, EIF3A, SEPTIN7, PPP1R18, MATR3, DBI, MACROH2A1, CPNE3, ACAT1, IGFBP7, HOOK3, COL8A2, HSPB6, HEXB, RPS5, LMCD1, HSPA4L, RPN2, KLC1, NPEPPS, MFAP4, EIF5A, OXCT1, PRKCSH, GOT1, EFCAB8, PPP2R2A, ATG3, PTPRC, HSPA4, FKBP5, TPP1, PDIA3, SSR4, FN1, MTHFD1, TRMT112, TARS1, SORBS3, PSMB4, HYOU1, P4HA2, HTT, DSG1, CTNNA2, CFH, DCLK1, ITIH2, COPS5, HLA-DQB2, MYH10, SLC25A5, S100A2, HRG, STOML2, YARS1, PGD, HADHB, FUBP1, C5, AP1M1, TGFB1I1, HEXA, MB, PSMB5, ANXA2, NPM1, IQGAP1, SPR, AGRN, SNX2, AIMP1, SMOC1, APEH, ARL8B, PTK7, SDHA, TLN2, IARS1, HNRNPH1, COL6A5, OLA1, RPL18, MYO1C, PDCD6, EIF4H, EIF3I, IPO5, C4BPA, LGALS9, CORO1A, LPP, MYH14, PALLD, MYO1D, TUBB, TMX3, CFB, PACSIN2, CAPS, TMED9, LMNB1, VPS26A, CASP6, TNPO1, POSTN, TPR, EML3, RCN3, UBA1, RUVBL1, PGK1, S100A8, SERPINB5, HNRNPA1, PGM2, STAT3, C7, CRIP1, EIF2S2, EHD4, NDUFV2, SOD3, NID1, CRABP2, PARP1, HNRNPDL, KRT18, PDLIM5, OLFML1, CRYM, IMPDH2, PRDX6, MRC2, RPS3, AHSG, UBE2K, EPB41L2, RUVBL2, EEF1D, PSME1, C9, ACADM, MAPK1, FH, CDK13, CNDP2, RPS18, TJP1, DPYSL3, P4HA1, CA1, SND1, USP5, PRKAR2A, MXRA8, ALDH4A1, ITIH4, SF3A1, PODN, ELANE, HNRNPA2B1, RBMX, PLS3, OSBP, TMED7, LBR, ECHS1, IQGAP2, OLFML2B, CHCHD3, PRDX2, SRM, PDCL3, CCAR2, LAMB1, GZMB, RCN1, L3MBTL1, SERPINE2, RACK1, PSMD11, C8B, PGM1, TNXB, VCL, EEA1, ARHGEF17, ROCK2, VAMP3, CKM, ATP5F1A, CMPK1, CRKL, KLHL7, HSP90AA1, COL16A1, ME2, DNM2, CP, CPT2, MYOC, SF3B3, SERPING1, SYNPO, IDE, CPXM1, NAP1L4, PSMC4, RHOC, ARHGDIB, DSC1, SULT1C4, HNRNPU, BZW1, FMOD, LTBP2, YWHAH, PTPN11, TPD52L2, ARL6IP5, MT-CO2, PPP1CC, GORASP2, ACTN2, DDB1, MZB1, DNAJB11, UQCRC1, LPO, A1BG, BPI, PHB2, RAB6A, DPYD, RAI14, C2, AIMP2, TOR1AIP1, HMGN1, CA2, PDPR, NDUFS1, KHDRBS1, ATP5F1D, GALNT1, SLC25A4, DNASE2, PC, EIF4B, UGGT1, HNRNPR, TOLLIP, SNX5, BCAM, COL5A2, GFPT1, PLIN3

Column: mmc3.xlsx-Proteomics_15_targets-Unnamed_2
Genes (8): ALDH4A1, NME2, OPA1, ARF3, PRDX5, HSP90AB1, STOML2, CFB
